Paper: PMC12566820
Source: Rummagene, which extracts columns of genes from supplementary tables. Genes are given as human symbols even where the study used another organism, and not in the table's order.

Column: pharmaceutics-17-01319.nxml-Table_2-Run
Genes (10): ATP5PF, F10, F11, F12, F2, F3, F5, F7, F8, F9
